Paper: PMC8334369 (part 3 of 5)
Gene lists read by software from the paper's tables and supplementary files (Rummagene). Names were converted to human gene symbols, whatever the organism studied; row order is not kept.

Column: Table_1.xlsx-S27_Expression_correlation-Unnamed_12
Caption: with DESeq2 (ver. 1.22.2) package for R with default settings (Love et al., 2014; **Supplementary Table 1**)  Click here for additional data file
Genes (125): ASPN, IL15, BRCA2, SACK1B, PALS2, H2BC17, GCH1, PLEKHA5, ADAM32, ZNF860, CENPI, SLC4A7, HELLS, C12orf75, P4HA1, TMEM45A, LDHA, FAM184A, ZNF90, RPS27L, VRK1, CCDC150, SARNP, H2AC20, GALNT3, TVP23C, ITGB8, THOC1, CP, BRCA1, CNR1, MNAT1, HK2, SYTL3, SASS6, ATAD5, ZNF493, CEP78, CLHC1, POLB, FLT1, COA1, HTR2B, NOG, CYP2J2, COL4A5, DNAH11, H2AC8, FAM133B, MACC1, GSAP, DIO2, PRG2, MALRD1, MTHFD2, USP53, GCNT1, NCAPG, ABCA12, LSM8, ANKRD37, CSRNP3, ZNF431, POLQ, ZNF714, FSTL3, PDK1, OMD, PRSS48, CLEC7A, HILPDA, H2BC6, SGK3, ZGRF1, N4BP2L2, FANCM, EEF1E1, JPT1, BIN2, SEPTIN1, CCDC138, TEX9, DIAPH3, MFAP5, TREM1, ZNF273, NMT2, DDHD1, CDK1, PRUNE2, LACTB, GPR183, NRIP1, FLNB, OR5P3, SLC16A1, COL12A1, DBF4, PHOSPHO2, RNF223, H2AC17, KNTC1, SNX14, CEP135, NEK11, BHLHE40, PIGB, METTL8, EGLN3, PTGR2, KYAT1, ODF2L, PATJ, IL1R2, CENPK, LEP, PLAC8, ZNF724, HTRA4, UBAP2, PDCD1LG2, RASEF, FAM216A, DNA2, ESCO2

Column: Table_1.xlsx-S27_Expression_correlation-Unnamed_13
Caption: with DESeq2 (ver. 1.22.2) package for R with default settings (Love et al., 2014; **Supplementary Table 1**)  Click here for additional data file
Genes (124): METTL8, SLC16A1, ABCA12, BRCA1, GPR183, EEF1E1, COL12A1, TVP23C, DIAPH3, DIO2, SYTL3, PDK1, SNX14, ANKRD37, CENPK, TREM1, GSAP, GCH1, POLB, CEP78, ITGB8, HTR2B, NCAPG, SEPTIN1, H2AC8, H2BC17, CNR1, THOC1, MALRD1, NOG, ODF2L, MFAP5, TMEM45A, C8orf44-SGK3, SLC4A7, DBF4, H2AC17, N4BP2L2, CEP135, COA1, MACC1, KYAT1, HTRA4, CSRNP3, ATAD5, VRK1, CDK1, CLEC7A, CLHC1, PRSS48, RASEF, CCDC138, FAM216A, P4HA1, GCNT1, ZNF493, C12orf75, SARNP, LACTB, PLAC8, PLEKHA5, DNA2, UBAP2, ESCO2, H2AC20, ZNF714, FSTL3, PIGB, GALNT3, CCDC150, EGLN3, ZNF724, HILPDA, PHOSPHO2, FLNB, BHLHE40, HELLS, PATJ, LSM8, NMT2, SASS6, ZNF273, NEK11, BRCA2, ADAM32, FAM133B, CYP2J2, JPT1, HK2, CENPI, ZNF431, FLT1, OR5P3, ZGRF1, RPS27L, OMD, TEX9, LDHA, DNAH11, COL4A5, PRUNE2, POLQ, MNAT1, PTGR2, IL1R2, LEP, FAM184A, ZNF90, ZNF860, RNF223, NRIP1, DDHD1, BIN2, PDCD1LG2, PRG2, KNTC1, SGK3, SACK1B, FANCM, ASPN, USP53, MTHFD2, IL15, CP

Column: Table_1.xlsx-S27_Expression_correlation-Unnamed_15
Caption: with DESeq2 (ver. 1.22.2) package for R with default settings (Love et al., 2014; **Supplementary Table 1**)  Click here for additional data file
Genes (817): CHD8, EMID1, LPIN2, PTBP1, MAPK8IP2, LZTR1, ARFRP1, CC2D1A, KLLN, SLC33A2, CARD14, CACNA1D, OGDH, FAM167A, IL17REL, RAB15, HSPB7, KIFC3, PRR5-ARHGAP8, MGAT1, VAMP2, WDR13, NOS1AP, FURIN, PIAS4, OPRK1, INPPL1, LRATD2, ERVV-2, SRGAP2, PRMT2IP, CIB2, ZDHHC1, ZBTB7B, TSSC4, PRRC2A, PPP1R10, EFS, GDPD5, LAMB2, TIMP2, ARSI, ANKRD33, PKP3, NEU1, FXR2, GRB7, LAMA2, PGAP6, UPF1, RNF123, KRABD3, CCDC3, LBX2, ACTR1A, TMEM115, CATSPERH, SDK2, SLC25A44, ZNRF1, CARNS1, ZSWIM5, TTC31, SEMA7A, BAZ2A, PTPN21, EVA1B, CTDSP1, CISH, TAF1C, ACAP3, ST3GAL4, PSG6, RAB36, TBC1D10B, HID1, NIT1, TXK, TGM2, TMBIM1, CYTH3, CCDC97, EIF4G1, ZBTB39, NOA1, CALHM4, KLHL3, BCL9L, ZNF837, JRK, SLC35H1, TNS4, DEAF1, SYT2, CAMSAP3, CPZ, RXRB, TMEM259, CACFD1, PLAC1, CNKSR1, SMURF1, CABLES2, CSGALNACT1, ATOSB, LRRC42, KCTD1, SLC39A7, NHERF1, ALPG, SPRY4, FOXO6, KMT2B, TSPAN14, GATA2, ELK1, ANKRD13B, MOB3C, SVEP1, ANXA6, DEDD, PACSIN3, ANKRD52, SPTBN2, MLLT1, SMIM5, CDK16, MBTPS1, SYT12, HSD11B2, LRRC41, BMP1, PHF12, SH3TC2, PROM2, ZFYVE27, CALCOCO1, CCDC24, CHD3, GPAA1, TMEM132A, TAPBPL, SPX, HNRNPA0, SP2, ABTB2, ZNF467, MTFR1L, B3GALT4, HEMK1, NXF1, LRWD1, FZD1, DNAJB5, CYB561A3, CDR2L, PLEKHM2, IQGAP2, KIAA2013, TMEM94, GLIS2, TLCD5, SGTA, GPR107, CLCN5, ADCY7, PSG1, TRIM11, NOMO1, SNAPC2, KCNK5, NAIF1, GDI1, ACO2, TEX261, MAPKBP1, PRKCZ, SLC8B1, BRD2, PI4KB, TACC2, CEMP1, ADIRF, TPRA1, PRKCSH, ACADVL, VPS52, ZNF76, MFN2, FBN2, GOT1, PEX10, DYSF, METTL25B, PLK3, PCIF1, MADD, DOT1L, SRXN1, IGSF9, FLRT1, RNPEPL1, SEC16A, SH2D7, EPAS1, SLC5A6, PRDM11, SLC12A4, ATG9A, CLPTM1, DPEP2NB, SRPK3, PLXNB2, KLHL22, CXXC5, SLC23A2, MUS81, ADAMTSL4, TMEM139, MIEF2, SLC44A2, SOCS2, PRELP, KLC2, LDLRAP1, PLEKHG6, PLEKHA7, ZSWIM8, KIAA0040, POMGNT1, CRTC2, TEAD3, ACSS1, PDZD2, TRPV6, TPP1, IGDCC4, ZFPL1, PITPNM2, PLPP3, NR2F6, NUDT16L1, AP3D1, CSHL1, UBQLN4, LRCH4, SURF4, ANKFN1, ARID1A, ALDH4A1, TMEM74B, CANT1, ACAD9, DUSP4, SEMA3B, ULK1, ARVCF, HLF, TKT, AZIN2, CYTH2, SEC24C, MAN2B2, WWC1, TRIM45, PPP1R3F, AKT1S1, PSD4, ALG12, TRIM25, CDYL2, NUCB1, PTPN3, OVOL1, TNS1, TYRO3, TLE1, ATP6AP1, GALNT10, TFE3, CCDC17, POGK, ITPK1, SPIRE2, TMEM198, MYLK, ACOX3, SMAD7, EPB41L1, UBR4, PPIP5K1, CNOT12, TRAK1, NAPA, DLG5, DUOX1, ITGA3, CRACD, FAAH, CYB561D1, GAS2L1, THOP1, KCTD21, CDC42BPG, DHRS13, ZNF687, SYVN1, HSD3B2, MAP1S, SLC9A1, TRAPPC14, SMPD1, DLX4, KCNC4, SMPD2, RPN2, GSTA3, RAP1GAP2, IRF2BP1, TCF21, AP2A1, KDM5C, TP53I13, HRH1, PNPLA2, MAN2A2, PLXNA3, ATP1A1, RNF44, GORASP1, EML2, THSD7A, GRIP1, TBC1D25, LDB1, ACP3, RABGGTA, SELENON, TOM1, NAGK, PCDH18, HSD3B1, ERBB2, RAB1B, FCHSD1, ANKDD1A, LZTS3, RHBDF1, ELMO1, SLC7A5, NRL, ABCB8, RNF150, COPG1, CHPF2, MEPCE, MINPP1, PYGO2, LMNA, ASPG, IER5, GANAB, NAPSA, SH2D5, PLAU, SYMPK, SMG9, SCNN1B, PDPR, USP5, CADM3, LRP10, CPTP, LTBR, KEAP1, SDC1, ZNF697, SRCIN1, UBA1, BLACAT1, CSF1R, ANKMY1, RARG, ZC3H4, CTBP2, SLC10A3, MATN2, MAPKAPK3, PRDM8, GABARAPL1, ZFAND2B, CNTN5, TJP2, TRRAP, SLC19A3, SIL1, PIGT, ECM1, USP21, UNC119, FLCN, G6PC3, PFDN6, PTGES2, ZNF384, DEPP1, TRIM62, CLCN2, MED12, OPTC, SLC35F6, RELL2, GABRA3, SEMA3F, ARHGAP42, ACKR5, UBALD1, PIK3C2B, CEP295NL, SCAP, STK40, NR1H2, MOCOS, RHOV, TMUB2, DACT2, TKFC, TTC39A, ARSA, GALT, SNRNP70, SHC1, AHCY, RHOD, ALDH3B2, UBOX5, PIGO, BMP5, ZNF185, ABCD1, BSDC1, CRIM1, ANGPTL2, DLX3, NEURL4, SMG7, SLC15A1, PLD3, SLC16A5, ZC3H3, PSG5, KDM4B, ASIC3, REXO1, TM9SF1, PCNX3, GOLGA2, HFE, VWA5A, EGFL6, MYO5B, NBPF3, ITPRIP, GABRE, FHIP2B, RALGPS1, FAN1, FBLN7, TMCO4, BCORL1, HDHD3, SLC30A2, KCTD17, MKNK2, SCAMP4, BTG2, PLIN3, SPHK2, MSMP, FIZ1, LGALS13, HDAC5, UBALD2, LMTK2, FEM1A, TMEM79, SERPIND1, VTN, TRAPPC9, MOGS, ZBTB32, DAG1, AMDHD2, OTUB2, ATG4D, DNMT3A, MTA1, CLDN2, CLCN7, CDH24, PGAP3, KDM3B, GRK5, ZBTB22, APBA3, IPO13, GTF3C1, SLC35A4, FBLN1, MAU2, PI4KA, IGF2BP1, CSRNP1, DCPS, DDX28, SRPX2, PPP6R1, C20orf144, ACTMAP, SNX19, S100A1, SPINT1, SH3GLB2, CDK5R1, P2RY6, TMX4, IQANK1, ALPP, DPEP2, RMDN3, ITPRIPL2, PAQR6, RAVER1, ACSS2, RFX1, MAFK, PTPN23, NPC1, CERS2, ATXN7L3, MEN1, PANK4, LYPD8, MFAP2, LIMK2, SPON1, GPR156, FAM234B, GPR78, GBF1, GPR68, SLC38A12, TRIM40, H1-6, TRIM17, GBA2, PLEKHO2, CPLX1, PRKCE, HSD17B1, PHF2, DELE1, SMARCD1, GLYCTK, BLTP2, TBC1D10A, SCYL1, SLC4A2, ZNF628, MEAK7, ZNF335, FKRP, RAD54L2, DNAJB12, ANXA11, ZNF341, TRIM28, HS1BP3, STRIP1, ADAMTS12, LENG8, STARD10, ZFP92, LURAP1, FASTK, ZNF212, EHD1, BRPF1, AP1B1, ZNF554, CABLES1, BACE2, HYOU1, PRR5, ESRP2, CHPF, ZNF362, RAP1GAP, CCDC71, COASY, DVL3, SYNGR1, USP27X, BAG3, BCAR1, TNNI1, PLXNA2, ADORA1, AP5B1, NRARP, ORMDL3, TPCN1, TNS3, EMP2, FLT4, CRB2, TMEM63B, IL11RA, ISM1, LARP1, RAB11FIP5, FHDC1, BRPF3, STRA6, MUC20, JUND, ACOXL, NIBAN2, KIRREL1, ZFYVE1, GRTP1, TEX22, ZNF646, PRUNE1, GMEB2, SIN3B, SPATA46, NFRKB, ARL4C, IQCN, ZNF574, CLDN1, CLMN, SAMD4B, PDPK1, RNF40, EVPL, AHDC1, KMT2D, RUSF1, SMARCD2, CLDN16, ZBTB17, NECTIN1, UNC45A, GRK2, NFATC4, EGLN2, BCR, POLRMT, MINAR1, MMP11, THSD4, MAGEA11, SSH3, FMOD, SNX15, CXCR5, CIZ1, ARHGEF11, SYNPO, STRN4, ARMC5, YRDC, PTPRJ, INTS5, POMT2, DENND2B, UNC13D, ERVW-1, GAA, EXOC7, FRZB, TINCR, PSKH1, C1QTNF1, BCKDHA, PISD, P3H2, DLGAP4, BCL2L2, LTBP3, EPHA1, GSK3A, AMIGO1, NECAB3, PDK2, LDHD, TNFAIP1, TMPRSS6, NHSL3, UPK2, XKRX, FCSK, DVL2, LMO2, DOLK, AFF3, BGN, TTC7A, RIMS3, VSIR, DNM1, PLEKHG3, ARFGAP1, TLN1, EPHB6, TRO, PHETA1, CXCL14, AMIGO3, GIT1, B4GALT3, PLEKHF1, ANKRD9, CRB3, SCAF1, ZNF512B, DNAH1, BSN, LEMD1, CES4A, ZFTRAF1, DHX30, ZFAT, TEF, LGMN, PUSL1, MEF2D, ADAMTS3, F13A1, ARSD, MINDY1, MICAL1, CPT1B, C2orf72, CSRP1, CSH1, ARRDC1, SNX8, SRCAP, SLC66A1, ABTB1, SYNPO2L, ZER1, MARK2, TMEM184B, C1orf226, PLEKHA6, SEMA6A, ADCY6, TRIM41, DYRK2, SYT7, PCDH1, FBRS, CLDN23, ZNF750, JUP, HR, CSF3R, TIPE3, NATD1, CDC42EP4, GRN, COL14A1, SLC26A11, RGP1, FAM3A, HDAC6, SLC2A4RG, LSM14B, CLDN4, KRT80, ABAT, PPARD, TLE3, CRYBG2, DYNLT4, STX1B, LGALS14, HSPB8, MAD2L2, TRIM68, ANKRD53, LRP8, HCFC1, ATG2A, CAMK2A, BAG6, ZNF319, TESK1, USP19, CIC, PREB, SLC2A8, ABHD1, GPR137, TMPRSS13, NMNAT2, EXT2, PRPF40B, HS3ST3A1, CLIC5, SLC37A1, SIGLEC15, RECQL5

Column: Table_1.xlsx-S27_Expression_correlation-Unnamed_16
Caption: with DESeq2 (ver. 1.22.2) package for R with default settings (Love et al., 2014; **Supplementary Table 1**)  Click here for additional data file
Genes (824): F13A1, ANKRD53, BSN, NECTIN1, PRDM11, MAGEA11, ACP3, RHOV, ANKRD52, EPAS1, CACNA1D, NBPF3, PCIF1, EPHB6, PITPNM2, VWA5A, JUP, RUSF1, CISH, FAM234B, GSK3A, YRDC, MEAK7, LZTS3, MEPCE, STRN4, ORMDL3, CSF3R, PISD, HEMK1, CDC42BPG, CHPF, TTC39A, ALPG, SEMA6A, PLEKHM2, SCNN1B, CRYBG2, CRTC2, CARNS1, TRAPPC9, CLCN2, OPRK1, HDAC5, GALT, MAPKBP1, PRMT2IP, SRXN1, GAA, DNAJB12, TEX22, SRCIN1, ZNF554, INPPL1, ALG12, CNKSR1, CYB561D1, MOB3C, ZFTRAF1, FKRP, WDR13, GBA2, CTBP2, CRACD, PRELP, ACADVL, ATXN7L3, SCAP, BAG6, IQANK1, TMEM184B, TPCN1, B3GALT4, SIN3B, CIZ1, BCL9L, AFF3, FAAH, PSG6, FASTK, FXR2, LBX2, ERVW-1, HDHD3, BCR, AZIN2, PSKH1, CPZ, ACSS2, NHSL3, DDX28, DNAH1, RNF44, ASPG, IER5, CYB561A3, TMX4, SLC30A2, MFN2, MAPKAPK3, HDAC6, SLC25A44, ERBB2, CDK5R1, PLEKHA7, MKNK2, IQGAP2, BRD2, TRAK1, PLPP3, ARFRP1, FMOD, PSD4, RECQL5, MARK2, CPLX1, CHD8, USP5, HFE, DHRS13, TMEM139, ITPRIPL2, CTDSP1, PREB, ITGA3, SMPD2, KMT2B, XKRX, PSG1, RGP1, GOT1, SLC10A3, SLC5A6, DLGAP4, PLXNA2, GATA2, SCYL1, KIAA2013, SLC39A7, ZNF628, MUC20, IPO13, CNOT12, KCNC4, OTUB2, SYT12, EHD1, ZFAND2B, PTPRJ, PGAP3, ALDH4A1, NOS1AP, SH3TC2, PLEKHO2, SLC19A3, PCDH1, TRIM41, EXOC7, MMP11, PPIP5K1, DEDD, TINCR, CYTH3, FHDC1, LDLRAP1, STRA6, GPR68, ZNF335, NATD1, TLE3, DACT2, JUND, ATOSB, SPIRE2, CRB3, PRDM8, PYGO2, GDI1, MYO5B, CABLES2, KDM5C, MICAL1, CCDC3, ABAT, SLC4A2, ZNF185, KCTD1, ASIC3, PTPN23, LGMN, SIL1, RAB1B, DNMT3A, SPTBN2, PCDH18, ZFYVE1, HCFC1, CDH24, ECM1, MAN2A2, PTGES2, TMEM198, RABGGTA, CARD14, TBC1D10B, GLYCTK, USP19, SSH3, PTBP1, CNTN5, PANK4, EVPL, RNPEPL1, NAPA, CXCR5, NRARP, AMIGO1, CLCN7, SMARCD1, GPAA1, MYO18A, BTG2, NHERF1, SYT2, AMDHD2, ACTMAP, PPP1R10, GIT1, HSD3B2, SYNPO2L, LARP1, ACOX3, MOGS, MAN2B2, MIEF2, RFX1, G6PC3, KLHL22, ACKR5, CCDC17, SNRNP70, FBN2, ZBTB7B, PRKCE, GPR137, CCDC71, TRIM25, KIFC3, ESRP2, ABCD1, ANKMY1, CLCN5, DPEP2NB, SLC35F6, SLC15A1, LGALS13, OPTC, TMPRSS13, ZNF574, HYOU1, ANXA11, SVEP1, SNX19, SLC2A8, TMEM115, PKP3, PEX10, CRIM1, TMEM74B, LDB1, FLCN, SLC35A4, MINAR1, SMAD7, MYLK, RNF40, CLMN, PPP6R1, SGTA, CSRP1, TJP2, AP3D1, HID1, BCKDHA, TIPE3, CSHL1, PRKCZ, GABRE, KIRREL1, ITPRIP, FCHSD1, ZBTB39, NAIF1, SNX15, EMP2, ZNF687, ABTB2, SPON1, ZER1, TOM1, ZNF319, LPIN2, CCDC97, CANT1, EIF4G1, SLC44A2, CLDN16, USP27X, PNPLA2, UPF1, ARSD, NIT1, TRIM62, RAVER1, PIGT, SRPX2, ABTB1, SURF4, APBA3, PDPR, PTPN3, NFRKB, VSIR, ZNF467, SLC12A4, PPARD, THSD4, SAMD4B, TNS1, CAMK2A, SCAMP4, SLC8B1, AP2A1, FIZ1, DENND2B, CDYL2, NPC1, IGF2BP1, ARVCF, SMPD1, ERVV-2, CSRNP1, MOCOS, ARID1A, PI4KA, BLACAT1, HR, TMEM94, TTC7A, RNF123, ORAI1, TMEM259, SLC35H1, GRIP1, SH3GLB2, SEC16A, SHC1, IGSF9, LRCH4, ADAMTS12, RMDN3, DOT1L, CPT1B, GDPD5, KCTD17, PLEKHF1, VPS52, ADAMTS3, GPR78, MAP1S, SPRY4, MUS81, PCNX3, CLIC5, ABCB8, VAMP2, MADD, SELENON, KRABD3, PDPK1, UBOX5, ZSWIM8, KCTD21, ANKRD9, CSGALNACT1, DCPS, BRPF1, GANAB, LSM14B, CSH1, BCL2L2, HNRNPA0, ELMO1, RXRB, LRP10, PSG5, RNF150, GMEB2, COPG1, GPR107, DUSP4, MINDY1, GALNT10, SLC16A5, TEX261, THOP1, ZNF646, EVA1B, CIB2, ARHGEF11, HSPB8, TPRA1, TGM2, TTC31, UBQLN4, ZNF212, ACO2, TRIM40, CALHM4, UBALD2, ATP6AP1, TCF21, FBLN1, MAPK8IP2, AP1B1, CABLES1, SEMA3F, LDHD, PRRC2A, BCORL1, KEAP1, LRWD1, LEMD1, SNAPC2, TBC1D10A, CSF1R, MINPP1, FRZB, DLX4, LRRC42, LRP8, CERS2, ZBTB17, C20orf144, B4GALT3, CRB2, PLXNA3, FBLN7, ITPK1, TNFAIP1, ANKRD33, DVL3, ZNF750, ANGPTL2, DVL2, EPB41L1, SYNGR1, CC2D1A, NFATC4, KCNK5, TMBIM1, MAU2, PFDN6, TSSC4, OGDH, ZFAT, STRIP1, ANXA6, EML2, TKT, STARD10, DYRK2, TRIM17, ZNF837, ZNF697, TXK, KIAA0040, ANKRD13B, ATP1A1, GORASP1, AP5B1, GRB7, GABRA3, PAQR6, BLTP2, BAZ2A, MLLT1, PLAU, GRN, P2RY6, IQCN, RAB36, H1-6, SLC26A11, DLG5, PDK2, PIGO, SEMA3B, TRO, MATN2, SYVN1, MAFK, KDM4B, NEURL4, C2orf72, CDR2L, TACC2, CPTP, GRK2, LMNA, BSDC1, RHOD, GSTA3, TRIM11, RHBDF1, SEC24C, IDS, TP53I13, FHIP2B, PLXNB2, SDK2, ZFYVE27, UNC119, ACSS1, CAMSAP3, COASY, ARRDC1, SPHK2, TRRAP, ANKDD1A, FURIN, POLRMT, ATG4D, PHF12, CEMP1, C1orf226, SDC1, NRL, LAMB2, GLIS2, NIBAN2, TMPRSS6, DYNLT4, GAS2L1, NMNAT2, LURAP1, POGK, DAG1, TRIM28, FZD1, ZBTB32, SOCS2, CADM3, TBC1D25, USP21, LTBR, UBALD1, SIGLEC15, BACE2, TMUB2, KLLN, S100A1, BCAR1, ACOXL, PGAP6, PRR5-ARHGAP8, TESK1, CXCL14, IL17REL, STX1B, ZFPL1, ACAP3, GRTP1, PRKCSH, PROM2, CHD3, EGFL6, SPINT1, INTS5, P3H2, ELK1, TMEM79, NAPSA, SPX, SLC66A1, GOLGA2, DELE1, SH2D5, TMEM132A, GABARAPL1, ADORA1, FEM1A, SLC23A2, CLDN4, MED12, REXO1, RAD54L2, SMIM5, LENG8, CALCOCO1, TNS4, ADIRF, LRRC41, CCDC24, FOXO6, IL11RA, SLC37A1, TYRO3, PHETA1, SMURF1, CLDN2, PRPF40B, ZSWIM5, TIMP2, AHCY, HRH1, PLEKHG6, PLAC1, IGDCC4, SRGAP2, BAG3, CIC, HLF, LIMK2, RAP1GAP2, TPP1, SPATA46, TMCO4, FCSK, LAMA2, GTF3C1, IRF2BP1, CLDN1, DNAJB5, EGLN2, UPK2, SRCAP, RAP1GAP, POMT2, SYMPK, PLK3, ZFP92, NXF1, TLE1, NEU1, ST3GAL4, HSD17B1, TMEM63B, ZNF362, RARG, HSD3B1, ATG2A, PDZD2, AKT1S1, NOMO1, BMP5, DEAF1, DNM1, ADAMTSL4, ADCY7, PUSL1, TRPV6, PRUNE1, ZDHHC1, CDK16, SMG9, TLN1, RELL2, ATG9A, SLC2A4RG, ZNRF1, SMG7, MBTPS1, PAK6, KRT80, MSMP, ARSA, CEP295NL, GRK5, CATSPERH, UNC13D, PPP1R3F, MEF2D, HS3ST3A1, PLD3, RIMS3, TAF1C, FAM3A, UNC45A, SP2, PIK3C2B, SMARCD2, LZTR1, ZBTB22, BMP1, SLC38A12, METTL25B, NUCB1, SLC33A2, PHF2, EFS, SH2D7, ARMC5, ARSI, TEAD3, STK40, SYNPO, DOLK, WWC1, SYT7, MFAP2, UBR4, SLC7A5, MEN1, NECAB3, BGN, LMTK2, ACTR1A, LRATD2, DUOX1, PLEKHA6, HSPB7, EXT2, VTN, PLIN3, FLRT1, TSPAN14, LTBP3, FAM167A, MTA1, DLX3, OVOL1, ZC3H4, NR1H2, TM9SF1, NUDT16L1, PACSIN3, CXXC5, ALDH3B2, MAD2L2, DPEP2, KDM3B, ACTL10, BRPF3, ANKFN1, KMT2D, ZNF76, SLC9A1, TRIM68, LYPD8, SRPK3, CHPF2, SCAF1, ZC3H3, ARL4C, RAB15, CES4A, ALPP, NR2F6, MGAT1, TRIM45, COL14A1, C1QTNF1, TKFC, AMIGO3, NOA1, JRK, SEMA7A, CLPTM1, SNX8, SPATA9, TNNI1, CLDN23, KLC2, DHX30, PI4KB, GBF1, ZNF341, EPHA1, ARHGAP42, FAN1, ARFGAP1, ISM1, THSD7A, HS1BP3, TAPBPL, LMO2, ZNF512B, AHDC1, FBRS, RAB11FIP5, FLT4, ITIH1, HSD11B2, DYSF, TNS3, TFE3, LGALS14, NAGK, CYTH2, CACFD1, TRAPPC14, ACAD9, MTFR1L, PLEKHG3, KLHL3, UBA1, PRR5, PTPN21, CDC42EP4, SERPIND1, ABHD1, TLCD5, POMGNT1, ULK1, RPN2, RALGPS1, ZNF384, ADCY6, TEF, GPR156, PIAS4, EMID1, DEPP1

Column: Table_1.xlsx-S27_Expression_correlation-Unnamed_18; Table_1.xlsx-S27_Expression_correlation-Unnamed_19
Caption: with DESeq2 (ver. 1.22.2) package for R with default settings (Love et al., 2014; **Supplementary Table 1**)  Click here for additional data file
Genes (11): DNAH11, ADGRG4, FLT1, ABCA12, DIO2, TREM1, LEP, MACC1, NEK11, HTRA4, PAPPA2

Column: Table_1.xlsx-S27_Expression_correlation-Unnamed_21
Caption: with DESeq2 (ver. 1.22.2) package for R with default settings (Love et al., 2014; **Supplementary Table 1**)  Click here for additional data file
Genes (383): GUCY1A2, ATG2A, S100A1, AKR1B1, AFF3, ZNF142, KLC4, RABGGTA, KL, APLN, HMCN1, TEX22, CFAP92, SETD1B, BOLA1, MADD, FOXO6, GPR85, PXYLP1, GOT1, KMT2B, ACACA, TKFC, KCTD17, NHSL2, KIFC3, AMIGO3, NEK8, GSTA4, SLC25A22, TNPO2, CHTF8, LRRC75B, PC, HSPB7, SLC13A4, GGT1, SAMD14, NECAB3, ABHD16A, MINK1, SLC25A35, AZIN2, PLTP, MAPK11, FAM3A, MXRA5, RAPGEF4, DNAH3, PDGFB, ZMIZ2, PGAP6, D2HGDH, MATN3, MKNK2, C3orf70, FAH, HAPLN1, PIGT, GDI1, SPATA6, CCDC3, RYR2, ZSCAN32, ADAMTSL3, SYT2, GRAMD1A, SCRN2, ACADVL, UBL7, EXOG, RNF44, PSMD2, IKBKG, SMG9, SEMA4G, COL5A3, RARG, SLC2A8, CLPTM1, FRMD3, ASIC3, UTS2B, MEF2D, ROGDI, SLAMF1, DYSF, PLXDC1, CRACD, MORC4, GMPR2, SLC16A2, GET4, FHIP2B, ADAMTSL4, RALGPS1, SMARCD1, ZNRF1, FAAH, FBXL8, SGSH, GABRA3, MAPT, P2RY1, ANXA11, ZNF691, PRKCZ, NGFR, ALAS1, CRTC2, MAP1S, GJC1, SCN11A, EMID1, RCAN1, CMTR1, SF3B4, CXCR5, SLC22A3, DUS2, PTGES2, RANGRF, ZNHIT2, STXBP2, CCIN, SH2B1, MTG2, BCAM, SMOC1, LANCL1, LENG8, TAF1C, GRINA, FZD4, SRPX2, RIN3, CCDC85A, ROBO2, SCN9A, GBA2, PISD, PLCB1, PLEKHG4B, NAIF1, ANXA6, TLR7, EP400, NT5DC2, SDK2, TRPC6, ADCY5, BMP6, PTGFR, ACOX2, ZNF76, GNL1, A2M, OR51E1, LTBR, TRAPPC9, POLR2A, UBALD1, CETP, PANK4, MLST8, CLCN7, ITGB4, ZNF764, LILRB5, ABCB8, CYSLTR2, MICALL1, SELENON, RFLNB, RAVER1, ADCK1, ACAD9, LCAT, BTN2A1, BSG, ABCF2, CACTIN, TP53INP2, SLC52A1, HMG20B, SCRIB, HGF, NPR2, FHL3, STRN4, PSEN2, TRPV1, SCAMP3, CHERP, WLS, AFF2, ZSWIM5, ELOVL1, FBN2, CREB3L4, HRH2, ATAD3A, STXBP6, GPX7, PICK1, BCL9L, RAB15, DAAM2, PDP2, IL33, DOT1L, COMMD4, EPHB4, SP2, ALOX5, HEYL, ICA1, LGALS16, MMRN2, LRCH4, TRAK1, CAPN10, DUOX1, PPIP5K1, DNAH2, KEAP1, PSMC3IP, B4GALT6, TTYH2, LSM10, SLC12A4, SNAPC2, P4HB, IGF2BP1, PLXNA2, ARRDC1, NOS1AP, NDNF, ADAMTS9, ULK1, VARS1, VANGL2, TFE3, CACNA1C, DCLK2, RIMS3, ZNF185, SLC8B1, COL6A3, GNA14, LDB2, ADGRL2, CAPN15, SEMA6A, PLD3, SOX6, SPINT1, IPO13, EGFLAM, SLFNL1, CACNA1D, RASL12, SCN7A, TBC1D10B, TRAF4, TRIM28, PRKAB1, MEN1, P3H2, LARGE2, ATF7, AGTR1, CARD14, KMT2D, RHBDF1, AOC3, GPKOW, TYRO3, NOL12, DYRK4, LRRC41, TKT, SS18L1, GRHPR, ANKRD52, DLGAP4, SLC52A3, IGF1, SEMA3F, GALNT11, LTBP3, KRABD2, POLRMT, G6PC3, RNPEPL1, NBPF3, SAMD4B, DUS1L, TMEM266, LZTS1, BRD3, SH3GLB2, ROBO4, BRPF1, CES4A, LRPAP1, RGP1, ADCY6, LAMA2, TXNRD2, LRP6, NDUFS7, CLK2, COASY, NLGN3, F13A1, SRRM2, EYA4, LRWD1, RBM42, ZFP41, MAP2K3, KCNG1, WHR1, IQCC, PCDHGC3, ACO2, THOP1, CRACR2B, CORO1B, STEAP3, KITLG, CDKN2C, CYTH2, LAMB2, TRIM62, ALDH4A1, AP2A1, SRCIN1, CIZ1, PTPRD, DOK6, ZNF385A, TFCP2L1, PGS1, SLC26A11, ZMYND19, DCTN3, NICN1, TOP3B, TNS1, AGER, MGRN1, NOA1, FES, CALHM4, EHD1, NATD1, RHOJ, PPP6R1, LMO2, FAHD2A, SLC9A1, DLG4, CABLES2, COX4I2, CRB3, LAMC3, MAP1LC3A, PCDH18, ZNF512B, GSTK1, SPTB, RUSC1, KIAA0040, SRGAP2, SLC27A4, TMPRSS6, PPP2R5B, MOAP1, TCAF1, GUCY1B1, AP1B1

Column: Table_1.xlsx-S27_Expression_correlation-Unnamed_22
Caption: with DESeq2 (ver. 1.22.2) package for R with default settings (Love et al., 2014; **Supplementary Table 1**)  Click here for additional data file
Genes (387): IGF1, RARG, EXOG, P2RY1, HRH2, ZNF512B, SF3B4, PTGFR, ROBO2, CARD14, THOP1, FRMD3, GPR85, NOA1, CRB3, SDK2, PAK6, BCAM, PDGFB, PRKCZ, EHD1, CCDC85A, AP1B1, ZNF142, MADD, CORO1B, MAPT, PPP6R1, CHERP, CCIN, ABHD16A, CXCR5, TOP3B, ADAMTS9, RYR2, DOT1L, APLN, LCAT, RALGPS1, AFF3, SS18L1, SLC52A3, FAHD2A, ROBO4, IKBKG, DNAH3, TRPV1, CFAP92, SLC12A4, AOC3, NOS1AP, ABCF2, AP2A1, SELENON, RIMS3, UBALD1, PIGT, FBXL8, ZNF385A, BSG, A2M, LRCH4, SETD1B, PSEN2, NPR2, MGRN1, KIAA0040, RAVER1, S100A1, MLST8, ACADVL, SNAPC2, B4GALT6, SCRIB, PISD, COASY, SRCIN1, CAPN10, BRPF1, KITLG, SLC16A2, EPHB4, ITGB4, TRAF4, ACACA, UBL7, EMID1, SOX6, VANGL2, EYA4, IQCC, CHTF8, ZMYND19, LGALS16, ZMIZ2, LAMB2, MAP1LC3A, CAPN15, MAPK11, GUCY1A2, TP53INP2, WLS, CALHM4, BTN2A1, SRGAP2, MEF2D, ROGDI, STEAP3, UTS2B, RBM42, MXRA5, ADCY6, PPP2R5B, LAMC3, RNPEPL1, DCTN3, RHOJ, ARRDC1, LAMA2, FAM3A, ADGRL2, IGF2BP1, SAMD4B, DYSF, SCAMP3, LTBP3, LMO2, PCDH18, SMOC1, SGSH, SCRN2, HMG20B, ACTL10, TRAPPC9, CYTH2, PGS1, MORC4, SCN9A, ABCB8, IL33, CETP, LARGE2, CABLES2, BMP6, CIZ1, DCLK2, EGFLAM, RUSC1, HMCN1, AKR1B1, ZNRF1, LRP6, MICALL1, SRRM2, FAH, P4HB, PANK4, PLXNA2, GGT1, LDB2, LENG8, CACNA1D, D2HGDH, PRKAB1, NATD1, GRINA, SCN7A, KCNG1, SMARCD1, MYO18A, MEN1, ZNF691, MAP1S, NAIF1, TEX22, SPTB, GPKOW, AMIGO3, ZNF185, SLC52A1, SYT2, NDUFS7, CLPTM1, ACO2, SLFNL1, PPIP5K1, GJC1, GUCY1B1, AFF2, ZNF76, VARS1, TKT, PDP2, CDKN2C, DLGAP4, KEAP1, DUS2, GSTA4, FBN2, TRAK1, TCAF1, PLD3, SLC8B1, ULK1, CYSLTR2, PTPRD, NGFR, ELOVL1, DYRK4, GRAMD1A, MATN3, SRPX2, GET4, GNL1, PLCB1, HEYL, PGAP6, ANXA6, SLAMF1, GSTK1, POLRMT, HSPB7, KMT2D, GABRA3, DNAH2, WHR1, SAMD14, NHSL2, PICK1, CES4A, SCN11A, TTYH2, TMPRSS6, RABGGTA, DOK6, RNF44, MAP2K3, SLC27A4, RAB15, PLTP, NDNF, ANKRD52, RHBDF1, GRHPR, ANXA11, MMRN2, GALNT11, DUOX1, SLC22A3, BOLA1, ADCY5, LRRC75B, STRN4, G6PC3, TRIM62, ADCK1, KLC4, SEMA3F, GNA14, CRACR2B, SLC2A8, PSMC3IP, RIN3, SH2B1, FES, FHL3, C3orf70, LILRB5, GBA2, SLC25A22, PC, KL, LANCL1, CLK2, MKNK2, ICA1, SPATA6, LZTS1, CACTIN, ACAD9, NICN1, F13A1, MINK1, TAF1C, FZD4, LRPAP1, KIFC3, COX4I2, ADAMTSL3, TKFC, CCDC3, COL5A3, NOL12, BCL9L, FHIP2B, ZSCAN32, RAPGEF4, ZNF764, CREB3L4, SEMA6A, GDI1, KRABD2, ALDH4A1, GOT1, SMG9, AGTR1, ZSWIM5, PSMD2, SLC25A35, PCDHGC3, CRACD, ATG2A, NT5DC2, TLR7, TXNRD2, SP2, TFCP2L1, PTGES2, CRTC2, KCTD17, SLC9A1, EP400, OR51E1, RANGRF, P3H2, ASIC3, COMMD4, RGP1, FOXO6, TRIM28, BRD3, HAPLN1, CMTR1, DUS1L, SPINT1, TFE3, PXYLP1, NECAB3, TNS1, RFLNB, ALAS1, AZIN2, POLR2A, STXBP2, FAAH, RASL12, ZNHIT2, ZFP41, DAAM2, MOAP1, NEK8, LRRC41, COL6A3, LTBR, ATF7, ACOX2, CLCN7, ALOX5, ADAMTSL4, SLC26A11, ATAD3A, KMT2B, PLEKHG4B, IPO13, TMEM266, HGF, SLC13A4, SH3GLB2, GPX7, NLGN3, CACNA1C, TYRO3, GMPR2, RCAN1, MTG2, PLXDC1, TRPC6, LRWD1, STXBP6, TBC1D10B, MFRP, TNPO2, DLG4, AGER, LSM10, NBPF3, SEMA4G

Column: Table_1.xlsx-S27_Expression_correlation-Unnamed_24
Caption: with DESeq2 (ver. 1.22.2) package for R with default settings (Love et al., 2014; **Supplementary Table 1**)  Click here for additional data file
Genes (195): FAM131A, ALPG, LZTS3, EFS, ABCG2, LGALS14, SMPD2, SERPINB10, DACT2, CSRP1, TMEM54, CISH, TAS2R41, SLC22A4, ABTB2, GRN, RELL1, TMEM132A, PSG8, OSCP1, CD320, LURAP1, ARMH1, CSF3R, CSRNP1, CA10, MOCOS, TWIST1, KCTD17, PIK3C2B, ALPP, TINCR, HDHD3, CYP19A1, SRRM4, VWA5A, ZNF554, ADIRF, GDF15, FBLN1, NIBAN2, TBC1D25, ANKRD9, FLT4, ALDH3B2, IL36RN, SQSTM1, XPNPEP2, TXK, XKRX, USP21, AP5B1, SLC10A6, MMP11, CFB, GULP1, HSD17B1, ECM1, RHOV, TGM2, PM20D2, CRACD, MAGEA11, ADAMTS6, SRPK3, PGAP3, RAB6B, ANKDD1A, TLCD5, C3orf49, H1-6, ACOXL, OPRK1, IGDCC4, PLCXD2, TRIM45, HMGCS2, LDHD, TMPRSS13, TNFRSF12A, GH2, THSD4, NT5DC4, SLC19A2, TC2N, MAFK, ENDOU, NCMAP, TAS2R60, KLLN, GPNMB, PLEKHG6, TREML2, FGF12, APOB, SLC20A1, WWC1, RAB36, DPEP2NB, C22orf15, C2CD3, CCDC169, PLAU, HSD11B2, HOPX, ARSI, ZBTB32, USP27X, SEMA3F, SLC30A2, OGDH, ABAT, C2orf72, NECTIN1, CXXC5, SEMA3B, STX1B, DDX28, CATSPERB, ARL4C, CLDN23, FRAT1, HPCA, TRIM40, ADGRL3, PCDH1, MINPP1, SPATA31G1, SDC1, TMEM229B, DYNLT4, ITGB3, FEM1A, ARMC5, CLIC5, FURIN, MARCHF4, SCNN1B, CSH2, ZDHHC1, PSG11, MLLT1, STRA6, LMO2, ZBTB22, RHOD, EPHB6, MYLK, JUP, CSH1, AKR1B15, PLEKHA7, POU2F3, SH3TC2, ITPK1, TMEM139, LRP8, KLRD1, SSH3, PLIN3, IPO13, CYB561A3, SLC5A6, MROH8, ERBB2, SERPINB2, ANXA6, SYT12, DPEP2, MGAT1, IL22RA2, SIGLEC15, HS3ST3B1, KIAA0319, POMGNT1, TRPV6, TFPI2, MISP3, PPP1R3F, SYNGR3, ADPRH, SLC7A1, ANKRD33, ANKRD53, CSHL1, MFSD2A, SLC3A2, MINDY4B, AKTIP, BACE2, SLC2A11, LGALS13, B4GALT3, CITED4, ANO3

Column: Table_1.xlsx-S27_Expression_correlation-Unnamed_25
Caption: with DESeq2 (ver. 1.22.2) package for R with default settings (Love et al., 2014; **Supplementary Table 1**)  Click here for additional data file
Genes (194): FAM131A, MOCOS, ANKRD9, RAB36, SSH3, MGAT1, AKR1B15, GH2, SRPK3, ALPG, TFPI2, TAS2R41, MYLK, B4GALT3, CRACD, ERBB2, SERPINB2, MLLT1, ADPRH, FBLN1, TC2N, SPATA31G1, CSF3R, SLC5A6, PLEKHG6, CSH2, RELL1, IL22RA2, DPEP2, STRA6, POU2F3, PGAP3, HDHD3, PLAU, SERPINB10, DYNLT4, MROH8, EFS, JUP, ENDOU, PPP1R3F, ANKRD33, KCTD17, APOB, FRAT1, CCDC169, ZNF554, TGM2, FEM1A, ITGB3, GULP1, C22orf15, MAGEA11, XPNPEP2, GDF15, SYT12, XKRX, ANXA6, TMPRSS13, LDHD, AKTIP, LURAP1, NIBAN2, NOMO2, SMPD2, ITPK1, CFB, TRPV6, AP5B1, ARL4C, SLC19A2, HPCA, SEMA3F, DACT2, VWA5A, C2orf72, IL36RN, CISH, ABCG2, PCDH1, SLC7A1, ALPP, FGF12, ADAMTS6, NCMAP, IGDCC4, ADGRL3, SDC1, LZTS3, STX1B, PSG8, SLC20A1, POMGNT1, ANO3, SRRM4, GRN, SLC30A2, C2CD3, MMP11, OSCP1, FURIN, CSRNP1, GPNMB, HMGCS2, ARSI, PM20D2, LMO2, ANKDD1A, SH3TC2, RAB6B, HSD11B2, CYB561A3, SCNN1B, LGALS13, C3orf49, CSH1, CD320, OPRK1, ARMH1, SYNGR3, ADIRF, MAFK, TINCR, LGALS14, PIK3C2B, EPHB6, USP27X, ECM1, MARCHF4, ZDHHC1, TBC1D25, MFSD2A, MINPP1, TMEM229B, ABTB2, ABAT, HS3ST3B1, PLIN3, SLC22A4, SLC3A2, TREML2, TXK, ZBTB32, SLC2A11, TLCD5, KIAA0319, WWC1, CLIC5, ANKRD53, CXXC5, RHOV, SEMA3B, SIGLEC15, CITED4, CYP19A1, CATSPERB, TRIM45, DDX28, ACOXL, TMEM132A, BACE2, TNFRSF12A, SLC10A6, FLT4, TMEM54, TMEM139, TRIM40, DPEP2NB, LRP8, CA10, SQSTM1, ARMC5, PSG11, CSRP1, HOPX, HSD17B1, THSD4, TWIST1, IPO13, NT5DC4, H1-6, KLLN, TAS2R60, USP21, ALDH3B2, CSHL1, RHOD, NECTIN1, KLRD1, CLDN23, PLCXD2, PLEKHA7, ZBTB22, OGDH
